Paper: PMC6179157
Source: Rummagene, which extracts columns of genes from supplementary tables. Genes are given as human symbols even where the study used another organism, and not in the table's order.

Column: v1.xml-Table_2-Locus
Genes (25): PLD3, CELF1, ABCA7, EPHA1, CD33, APP, MEF2C, PTK2B, SORL1, ACE, CR1, CLU, APOE, CASS4, INPP5D, FERMT2, TREM2, TRIP4, NME8, DSG2, BIN1, TREML2, ZCWPW1, PICALM, CD2AP
